Paper: PMC6393498
Source: Rummagene, which extracts columns of genes from supplementary tables. Genes are given as human symbols even where the study used another organism, and not in the table's order.

Column: 41598_2019_Article_39244.nxml--Gene
Genes (7): GSS, HMOX1, SOD1, IL6, CAT, FKBP10, SPARC
